Paper: PMC3196478
Gene lists read by software from the paper's tables and supplementary files (Rummagene). Names were converted to human gene symbols, whatever the organism studied; row order is not kept.

Column: pntd.0001359.s002.docx-0-Gene_symbol
Caption: was applied. Most of them were located in subcluster 2 and are listed in **Table S1**  Summary of genes identified using threshold and trend analysis. 88 genes were identified from both threshold and trend analysis. Genes are grouped according to their known functions, determined by GeneOntology descriptors [53]. Many of these genes express proteins involved in apoptosis, inflammatory and acute immune responses, blood coagulation, and tissue remodeling.(DOCX)  Click here for additional data file
Genes (80): ACVR2A, ADA, ADM, BIRC3, CCL20, CCL23, CCL3, CCL4, CCL5, CCL8, CCR7, CCRL2, CD44, CD6, CREM, CSF2, CSF3, CXCL2, CXCL3, CXCL6, CXCL8, DENND5A, DUSP1, DUSP2, DUSP5, EHD1, EREG, FRAT2, GADD45A, GBP1, GCH1, GNA13, ICAM1, IDO1, IER3, IFI44L, IFIT1, IFIT2, IFIT3, IL10, IL15RA, IL1B, IL6, LAMP3, LILRB2, MAFF, MAX, MMP1, MRPS6, MSC, NAMPT, NFIL3, NLRP3, OASL, PDE4B, PFKFB3, PHLDA2, PLAT, PPBP, PTGS2, PTX3, RSAD2, SELE, SERPINB2, SERPINE1, SLAMF1, SOD2, TLR3, TNC, TNF, TNFAIP2, TNFAIP3, TNFAIP6, TNFAIP8, TNFSF9, TRAF1, TRIM25, WNT5A, ZBTB7A, ZFP36
